Paper: PMC6212751
Source: Rummagene, which extracts columns of genes from supplementary tables. Genes are given as human symbols even where the study used another organism, and not in the table's order.

Column: ajas-31-11-1691.nxml--GeneID
Caption: 11 loci were located in genomic regions. The list of genes is summarized in **Table 2**  Candidate selection signatures in BRH obtained from genome-wide SNP analysis in three Korean cattle breedsMGC139239GALNT13LYPD6ARHGAP15OGDHSLC17A8ANO4UTP20C4orf22MAPK10SGCDATP10BMBLAC2LNPEPSVEP1PAPPACNTRLNEDD4UNC13CSLC35F4SPTBACTN1EML6KLF12NDFIP2PARD3NRP1MKXANKRD11SPG7CDK10VPS9D1ZNF276FANCATCF25MC1-RDEF8DBNDD1GAS8MYH14BCAS3LYRM9TUSC5MYHC-EMBRYONICPRKAR1AMGC159964CEP112NDUFS4ADAMTS16TGFBR2MYD88OXSR1SLC22A13SEC22CGTDC2GRM7C3orf49CADPSPTPRGCACNA2D3TRIM26AQP4GATA6LAMA1C26H10ORF6SEMA4GUBE2E2PLA2G12BKCNMA1ANXA11
Genes (66): SVEP1, AQP4, UNC13C, UBE2E2, CFAP299, ANXA11, LNPEP, LAMA1, UTP20, TRIM26, GATA6, PTPRG, SEMA4G, DBNDD1, SLC35F4, NRP1, CEP112, KLF12, NEDD4, DEF8, MKX, LYPD6, MC1R, TRARG1, TCF25, MYD88, MBLAC2, ACTN1, PRKAR1A, CACNA2D3, PLA2G12B, ARHGAP15, EML6, NDFIP2, GRM7, ATP10B, SEC22C, BCAS3, GALNT13, SGCD, FANCA, KCNMA1, PARD3, DRC4, CNTRL, SLC22A13, VPS9D1, OGDH, SPTB, ADAMTS16, C3orf49, MAPK10, CADPS, SLC17A8, OXSR1, POMGNT2, PAPPA, ANO4, SPG7, CDK10, ZNF276, LYRM9, NDUFS4, MYH14, TGFBR2, ANKRD11
